Paper: PMC11718263 (part 2 of 2)
Source: Rummagene, which extracts columns of genes from supplementary tables. Genes are given as human symbols even where the study used another organism, and not in the table's order.

Column: 41467_2025_55851_MOESM5_ESM.xlsx-IP_DCAF13-Ensembl_Gene_ID
Genes (1088): GNL3 WDR17 SRRM1 FN3K BCL9L MAGEB18 MAP4 PHB2 ATOSA TIMELESS PRDM1 AQR KRT85 PRRC2C MUC16 EARS2 MFSD2A RPS3A PHC3 ATXN10 HTRA1 PLA2G2D RYR1 SEC61B TCF4 NOL8 ALPK1 NALF1 LRRC18 NUP210 TGFB2 DNAH12 DDX5 ABCA7 PRMT5 MAP1A COL5A1 ABI3 RPL21 CAVIN3 YWHAG RFC4 RPS11 HNRNPM YIPF3 SOS2 CPLANE1 ADGB PRC1 PSMD3 DNAI4 SDAD1 RUNDC1 ATP5F1B HEATR4 BRCA1 CHCHD3 NUP205 IMPA2 SNX27 IFI35 RPS5 GOLGA3 ACAT2 SPDYE3 HSP90AA1 RAC3 THAP4 AKAP8 NUFIP2 LAP3 CCDC137 SETX MCC AHCTF1 ITPR3 REV1 GRK4 TUBA4A APC NSUN3 RPL37 CLINT1 TEX10 PALS2 ERP44 RPL37A RNF2 UBR4 TPX2 CCDC146 FTCD RCN1 ARHGAP26 SPINK5 MRPS7 KMT2D COL4A4 NUDT21 RAB18 PAX9 RNASEH2A RPS16 UQCRC2 COL4A3 TUBB4B SRPX2 POTEF RAI14 DPY19L4 LUZP1 TEX15 ACSL4 PSD4 TREH HSPD1 H2AC20 RPL35A NTRK3 NUGGC TIGD7 MYLK2 CEP290 KRT9 DNAH8 KPNB1 NUDT12 STX16 RPS13 NAV1 RTEL1 KCNT2 TP53BP1 PTBP1 DDX20 CAPN6 CEP85 PRKCQ DDX21 DBNL RBMX2 LSM5 MYO1E C10orf71 CAPN5 SPIRE1 TMX4 OMD PCDHB14 PPA1 SPATA20 TRIM35 HBD KPNA2 DNAH6 CXCR5 SETD3 OBSL1 UBE2C EIF2S3 SMC4 ATP5PO RBM11 ATG2A FXR2 HNRNPLL PREX1 SOCS1 IRX4 MYRF TRIP4 TUBA1B OTUD7A PDIA3 SLC6A16 FPGT CMPK1 EIF2AK2 STC2 TUBB1 DIO2 MTMR3 MYBBP1A TBX18 DDX55 VILL SRP68 TRIP11 NUDCD1 HCRT NXNL2 COL22A1 MICU1 YWHAB PPRC1 TOPORS NOP2 CCDC13 MACF1 RPS28 DTHD1 USP7 PACSIN3 PIK3CB RYBP RPS27A RASAL2 SRPK2 BASP1 PPFIBP1 NFXL1 RPL10A ZBTB32 ZNF326 MRPL46 FEN1 BMX PPP1R3F HCLS1 ZNF277 ANKS1A OSBPL9 H1-5 IDH2 UGGT1 PNPT1 ATAD2 AKAIN1 MYBPC3 DYNC2H1 BCL9 EIF4A1 TTBK2 ST6GALNAC3 RPS6 SCAP ERCC2 RPL30 DDX49 ESF1 COL11A1 BEND3 CORT PSMC1 KRT1 RMND5B ALAS1 VTN RUVBL2 SEPTIN9 RIMBP3C EFCAB5 RBIS TIMM8A PATL1 PARP8 HADHB COL3A1 FAF1 ZGRF1 PTPN9 ELP3 PRR14L CCDC73 SEL1L3 ALK SMC3 NSD2 NAF1 EPRS1 AHNAK2 CBX8 UBA52 POLR2H CAMTA2 RCSD1 ACTL7B LTV1 LPCAT2 TEX9 PTDSS1 UBN1 SENP6 CHLSN SLC25A5 PARP9 MYL12B SRP72 PUM3 MOV10 PURB GOLGA7B ALPL SH2D3C HIF1AN RASSF9 NEIL2 DHX36 CIMAP3 PLB1 DTX3L NT5E MSLN OTX1 KIAA1210 ABCF2 ABL2 DCX RBBP6 PRP4K ZNF185 PARP1 ZNF735 H1-1 PI15 EPB41L5 ZNF467 SRPRB KRT5 IL6 SSX1 AP2A1 ABCC12 DSC1 GRN SREK1IP1 SRSF6 RPS8 DMXL1 NGF CWF19L2 OBSCN IQGAP1 POLQ RPL32 EVC SPAG9 RPL24 ZCCHC17 S100A9 SHOX2 CPD TCN2 CCDC82 OSBPL2 ATXN2L PKM GTF2I DPP8 NADK PHF7 KRT14 NKAPD1 CYC1 ZNF560 NSRP1 RNF149 SQSTM1 EIF2AK4 EHD3 RAD54L2 SMC1A ALDOC TXNRD2 QRICH2 PCMT1 YWHAQ UGDH TGFBI SASS6 CUL1 TMEM40 PABPC4 RELB ZSWIM2 DNAJC21 ARMC2 RWDD4 MYH10 MIS18BP1 DYSF TSGA10IP SRRM2 CDC5L PRPF19 RPS14 RPL13 LRRC59 ABCE1 PLCH1 STC1 RBM33 SLC22A4 BAZ1A ESCO1 PTPRR EIF4A3 CHRNB4 ASS1 SMC2 AKAP6 THOC3 OR4C46 RRP1 SPATA2L HSP90AB1 OSBP2 SLC23A2 RAB11FIP2 DNAAF11 GPRASP1 BCL11B RUFY3 RPL5 NTRK1 NLRP8 ACTB LATS2 SLK FOXN1 HERC2 USP35 DUSP10 PNRC2 APEX2 ARGLU1 RTCB AKAP13 DNAH5 RAP2C SPOUT1 CAPZA1 KRT18 COL4A6 TOP1 LRRC1 PES1 HSPA5 ALPG CCT8 CDC45 EEF1G PKDREJ INO80B NHSL1 ZC3H7A RPL36 AP2S1 ZKSCAN2 SSH2 PHKA1 TXNRD1 C16orf96 ZBTB26 ZNF792 LMNA CNNM1 G3BP2 TMEM176B MYO1B ATP1A1 EGFR TTLL8 RPL4 MRPL48 CCN1 LTB4R2 FTSJ3 ACAA2 LIMCH1 LRRC28 MATR3 OAS3 COL4A2 NDUFAF1 RPL18 RANBP2 COL24A1 SLF2 FLNC A2M HP ITGB8 RAB3GAP2 HOXD13 REL MYO1C RPL27A FUS RAB13 TSR1 SART1 PDE3B CAP1 RAD51AP2 RPL36AL CDH22 TESK2 ITIH3 HTT ENDOU DDX1 CNBD2 ETFA PCNT BRIX1 CCDC196 RPL39 KCNH1 PER3 LVRN BUB3 NEMF LMAN1 ZNF404 HEYL RPN1 ZNF592 RHOG RFC2 RPS23 BCAS1 AP2M1 LGALS9 SSC5D HDAC6 KLF2 CRLF3 C14orf39 RPL35 PAPOLA SART3 NAA16 MAPKAP1 CLYBL RP9 TMEM163 G3BP1 INHBC NEB PTPRF PITPNM1 RAB3IL1 PPAN BST2 TTR KARS1 CDC42BPG NUP153 KIF2C UPF1 TBCD CDK11A EIF4E2 STOX1 PPM1B P4HB UBR5 NCKAP5 ADAM20 KRT2 STAT3 TRIAP1 PGK1 SETBP1 GSTM3 PARPBP DIS3L EIF4G1 RSPRY1 LLPH MYH3 AHNAK CRMP1 U2AF1 PRKCA RPL13A LAMA2 EIF2S2 RYR3 DDX56 ANKRD13C DPP6 CFAP46 MYO5C SH3KBP1 NPM1 HIVEP2 SLX9 TANK RPL36A CPNE8 ANK2 PDZK1 IVL ASXL2 SCP2 KMT2A GPAM CAP2 MGST3 PRDM11 PRDX1 PDCL ZNF638 MAPK8IP3 C19orf53 LUC7L SF3B2 GBP1 KRT78 STK35 RPL11 COL13A1 DRC12 RPL23A KRT77 LYPLAL1 SCAF11 HNRNPF MFAP1 TTLL5 PWWP3B RPL9 NSUN2 TBC1D23 GSTP1 PIK3CD MCRS1 PCDH12 PCBP1 DDX46 KCNC4 ZNF593 RBM28 UNC45B USP16 CASZ1 FAM170B RPL8 XRCC6 MYH1 TUT7 PNO1 DNAJC6 RABEP1 NUP188 RPL17 ABCD2 MFAP2 NREP RPL18A H1-10 EIF3J HSPB1 TNNC2 ARHGEF40 GRIA4 PLXNB2 PHF20L1 EIF2S1 SNRPD3 SRPK3 KPNA1 CKAP4 AMOT JUP VCPKMT FOXK2 FMR1 CRACDL ZNF213 PNMA8A KIF5A HSPA9 KRT7 NFYC SLC25A32 RPL23 TEX2 AFF4 YBX1 HNRNPK TIPARP GPCPD1 MYO7B LRRIQ1 ESPL1 TMF1 EXOSC4 S100PBP RPLP2 SLC25A1 SRFBP1 MRPS14 MAP7 MRTO4 SYTL2 ARPC5L GANAB CCPG1 CYP3A4 MTMR4 IGLL5 DSC3 RPS4X LUC7L2 MED7 PIAS3 TLN1 PELP1 RPL26 MYOZ3 RPL26L1 SORCS3 AMBP COL27A1 ADCY10 SLC9D1 GTF3C5 NOP16 APOF GPATCH8 ADAR GMPS DDX42 UFL1 COL8A2 CDK1 EOGT RPL3 TASOR2 TCOF1 FBXO41 LIFR RALY RPS12 GPRIN1 COL12A1 CTNND1 ERCC3 RACGAP1 STAG1 TUFM MNX1 NR2F6 STRAP INSRR COPA MYH13 C14orf93 FEZF1 PIK3R2 KIF14 SKP1 SRSF3 EIF5B RPS10 EBNA1BP2 HNRNPA2B1 RFC1 AK9 DNAH11 ZSCAN18 PLEKHH3 TTN RALA KNL1 MYL6 MYO7A C11orf98 CRB1 KIF2B DBH HSDL2 DDX54 CD302 ABHD11 RIN2 DRG1 EEF2 TNRC6B SYCE3 MFSD1 ITIH4 LIG1 SRP14 NOP14 FANCM ADAM23 S100A4 MAPKAPK2 PPIL4 RPLP0 PDE4D KIF21A BAG2 NUDT14 P3H1 NUCLEOLIN CDK5RAP2 IFT25 GTPBP10 ZW10 KIF24 GLRA2 ZC3HAV1 KIF23 POP1 NONO PKD2 ACOT9 RPL14 MRPS22 WDR49 CCDC124 LSG1 ARHGEF2 RPS15A CCT7 RALBP1 HHEX DSP AGPS ATXN2 NAT10 MYBPC2 ELOA2 KIAA1328 DDX50 DCTN6 LRPPRC RRP12 ZBTB40 GOLGA2 DCAF13 SUN5 PI16 IKZF2 NOM1 RPS7 PTK6 WDR47 SYT16 PPP2R2A IL6ST SLIT1 RLBP1 COL6A3 TES NOLC1 ZNF385A FRY MYOT POLR1G SGO2 ELAC2 TRIM56 SYCE1L MYH15 MPRIP BMP5 KPRP MAP7D2 SECISBP2 SIPA1L3 GRIN3B HADHA CD2AP GSDMA SIGLEC1 HCAR2 MFHAS1 SHISA6 RPL28 ZBTB11 CATSPER3 PDZD8 CLCN3 MYO9A EIF3B EXOSC10 MORF4L2 PLEKHA6 USP47 COL6A6 NEK1 KRT6B TNFAIP3 HRNR H1-2 SOD1 ELAVL1 SND1 ZNF302 SYCP2 CCT5 ZBTB7B TRHDE C2orf78 RPL7 TUBD1 FGFR1 INCENP ITPR1 SUB1 JAK3 TRPM1 TMEFF1 DMD SCN7A RPS27 PLEC LRRC53 ERBB3 PRPS1 DIS3 FLG2 NSD1 RPL38 FAXDC2 LTF PROB1 U2AF2 TMA16 DDX3X RAB10 C19orf18 SSNA1 JAML ASCC3 FLNA HSPH1 ZZEF1 POLR1A SSR3 METAP2 RPL31 TRAM1 NKX6-2 ASB1 KDM5A AFG3L2 PARP15 GLG1 TEX35 HSP90B1 CASK MYO18A DYNC1H1 FLNB IMMT PRKDC SNRPA FMO4 PLOD3 ROCK2 JCAD PHAX TRIM55 RPL34 RMP64 CAD NOL12 KRT15 NLRC4 CREB5 TERB1 QDPR KMT2C CPS1 VIM VAT1 ARHGEF17 TET1 MYO9B RPS20 ELOA TRIM25 LONP1 SLC25A38 RPS19 OPHN1 EIF4B RPS2 ANXA2 IL1R2 DHX15 RPL19 BMP15 GRK2 TSPEAR ZER1 TTF2 DGKH RPL22 CFL1 KIAA1671 MAT2A KHSRP OSBPL6 ALB TMCC2 PLOD1 RAF1 EEF1A1 MAGED2 SNX13 KRT8 PSMB6 REEP6 USPL1 IGF2BP3 SYNE2 SYNCRIP SYTL1 SYNE1 COLGALT1 ANKHD1 RBM6 PTPN12 ARHGAP40 NMI ANLN TJP2 NPIPB13 EMD TBL2 TOGARAM1 HNRNPU CDC42BPA DHX9 BLTP3B H1-0 CCDC88A PISD GUCY1A2 TDRD12 ZFP64 KIF27 KRT17 H1-3 EDC4 ASPM PRR19 COPB1 ZFP69 HNRNPUL1 GPR155 ATP2A2 TCP1 IFT57 TMPRSS4 SACK1G ATP5MG AIMP1 UGT2B17 DARS1 PRAMEF20 XRCC5 PARD3 HMGB1 ERCC6 PHYKPL CCT4 EPS15 DCD ARFGAP1 NIPBL HEATR5B RAN STIM2 XPO1 PEX12 GSS ATP4A CCDC171 PRSS3 EXOC7 ZNF184 RARS1 SLITRK5 SDK1 CPT1A SLC10A1 RPL6 KRT10 ICA1L

Column: 41467_2025_55851_MOESM10_ESM.xlsx-Chia_Ho_cohort-RiBPs
Genes (74): RPL36AL DKC1 TSR1 HEATR1 HSD17B10 UTP15 NOP58 RPL31 RPL27A RPP30 RPL22L1 RPS20 RPS28 RPS24 BYSL RPL8 TFB1M NOB1 NOC4L RPL39 RPS3 RPS18 RPS15A RPP14 RPLP0 UTP4 RPS16 NOP56 RPL26L1 IMP4 PNO1 BMS1 RPS7 UTP14A EXOSC2 EXOSC8 NHP2 RPL41 EXOSC6 DDX21 RIOK1 RPL30 RPL13 RPL35 RPS2 DHX37 PDCD11 LTV1 RPP40 ISG20L2 WDR43 RPS13 RRP1 EXOSC4 RPL26 RPL39L NOP14 GAR1 TRMT10C PWP2 EXOSC9 TEX10 NAT10 RIOK3 RPL14 RBM28 DCAF13 XRN2 RPS27A RCL1 GNL3 EXOSC1 NOL11 RIOK2
